Paper: PMC3484153
Gene lists read by software from the paper's tables and supplementary files (Rummagene). Names were converted to human gene symbols, whatever the organism studied; row order is not kept.

Column: pone.0048057.s005.xls-AllValues_DSIR_upd-Unnamed_3; pone.0048057.pdf-0-Unnamed_0; pone.0048057.s003.xls-siRNA_dataset_analysis_101008-Unnamed_1
Caption: in the supplementary material. Extinction values for each siRNA molecule are provided in Supplementary **Table S3**  Features computed from the total set of siRNA sequences. siRNA_id: siRNA identifier; Target Length: full length in nucleotides; #Exon: number of exons in the target (as documented by the RefSeq division of the NCBI database, release 48); Target Position (in full-length): starting position of the region targeted by the siRNA (antisense strand); DSIR score: siRNA efficacy predicted by the DSIR computational model; %silencing (from dilution series): % silencing for each siRNA expressed as the percentage of residual non-cleaved mRNA relative to control, determined by the dilution series methods (see materials & methods and supplementary material); Accessibility (RNAplfold): probability of target accessibility, computed by the RNAplfold program; #Off-target: number of potential off-targets based on screening against RefSeq with a mismatch tolerance of 3; #Seqs: number of 3′UTR sequence regions matched; #Seed hit1: total number of seed sites (encompassing positions 2 to 8 of the guide strand) matching a 3′UTR sequence region only once; #Seed hit2: number of seed sites matching a 3′UTR sequence regions twice; #Seed hit3+: number of seeds matching a 3′UTR sequence regions three (or more) times; Location: part of the transcript region targeted (5′UTR, CDS or 3′UTR); polyN >4: indicates a sequence of four (or more) identical nucleotides in the guide strand; Target exon lengh siRNA: length of the exon targeted by the siRNA sequence; siRNA exon mapping: siRNA overlapping exon-exon junction target sites (0 for no overlap, 1 for overlap); %silencing (from statistical model):extinction values for each siRNA calculated using the statistical model (see supplementary material).(XLS)  Click here for additional data file
Genes (10): BCL2L1, CSNK2A1, CSNK2A2, CSNK2B, ERCC1, ERCC2, HDAC6, HIF1A, LIG1, PARP1
